Paper: PMC12504162 (part 1 of 2)
Gene lists read by software from the paper's tables and supplementary files (Rummagene). Names were converted to human gene symbols, whatever the organism studied; row order is not kept.

Column: 18_2025_5887_MOESM2_ESM.xlsx-common_targets-target_symbol
Genes (299): ABAT, ACLY, ADD3, AFF4, AKAP6, ANXA1, ARHGAP18, ARHGDIA, ARHGEF2, ARID2, ARID5B, ARL13B, ATP8A1, B3GAT2, B3GNT9, BACE1, BEND3, BICD1, BOD1L1, BTAF1, BTBD7, BTRC, CAMTA1, CAPRIN1, CBLL1, CBX6, CCDC50, CD38, CDC123, CDK16, CDK17, CEP350, CHORDC1, CLDND1, CMIP, COL4A1, COQ10B, COX6C, CPEB2, CPEB4, CREB1, CREBRF, CSNK1G1, CSNK1G2, CSNK2A1, CSRNP1, CTNNA1, CTNND2, CUL2, DAG1, DAZAP2, DCTN4, DCUN1D4, DDX3X, DECR1, DEF6, DHODH, DLGAP1, DMTF1, DNAJC6, E2F5, EDEM3, EIF3A, EIF3M, EIF4E2, ELL2, ESCO1, EXPH5, FBN2, FBXL3, FEM1C, FER, FNDC3B, FOXA1, FOXN3, FOXO3, FREM2, FTO, FZD7, GANAB, GAS7, GBA2, GLT8D1, GNG12, GNPTAB, GPATCH2, GPBP1, GPHN, GSE1, GTF2A1, GTF2A2, GTF3C2, GTPBP10, HCN1, HDGFL3, HECW2, HIC2, HMGB2, HNF1B, HNRNPH2, HNRNPU, HOOK1, HSPA5, INO80, INPP4B, KCNJ6, KCTD6, KIAA1549L, KIF2A, KIF3B, KLF3, KLF6, KMT2A, KMT2C, KPNB1, LARP4, LIFR, LMO7, LMTK2, LRIG1, LRP6, LRRTM2, LSM14A, MAEA, MAP2, MAP2K4, MAPK1, MAPRE2, MBNL1, MBNL2, MCL1, MEX3C, MOB1B, MON2, MORC3, MOSPD2, MSI2, MTDH, MTMR3, MTPN, NAV2, NBN, NCOA1, NCOR1, NDFIP2, NEDD8, NET1, NF1, NFAT5, NKTR, NPAS2, NR1D2, NUFIP2, OLFM1, OTUD7B, PALMD, PCDH9, PDE3A, PDHB, PDLIM5, PDS5A, PDS5B, PEX5L, PGM2L1, PI15, PIAS2, PIGW, PIK3R1, PITPNM2, PLCB1, PLPPR4, PPIL1, PPM1A, PPP1R12A, PPP1R8, PPP1R9B, PPP2CA, PPP3R1, PPP4C, PRP4K, PRPF19, PSIP1, PSMA1, PTAR1, PTP4A1, PTPN1, PTTG1IP, PUM1, QKI, RAB3IP, RAB5A, RAB8B, RFX3, RHOH, RLIM, RNF11, ROCK1, ROCK2, RORA, RPL41, RPS6KB1, RUNX1T1, SATB1, SCAMP5, SCN1A, SCN2A, SEC24D, SESN3, SETD5, SH3BP4, SH3PXD2A, SLC2A13, SLC30A7, SLC7A14, SMAD5, SMC1A, SMG7, SMURF2, SNIP1, SNTB1, SNX13, SNX16, SON, SP1, SPOPL, SRGAP1, SRPK1, SRPK2, SRR, SRSF5, SS18, SSX2IP, STAMBP, STK40, TAF4, TANC1, TBL1XR1, TBR1, TFAM, TGIF1, THEMIS2, TJP1, TMED2, TMEM184C, TMEM248, TNPO1, TNRC6A, TRA2B, TRAF6, TXNL1, UBE4B, UBR3, UNC13A, USP15, USP45, USP6NL, VPS26A, WASF3, WDR26, WDR44, WIPI1, WSB2, WWC2, XIAP, XPO7, XPR1, YKT6, ZBTB10, ZBTB34, ZBTB40, ZCCHC14, ZDHHC17, ZFAND5, ZMYND11, ZNF106, ZNF208, ZNF217, ZNF226, ZNF227, ZNF234, ZNF235, ZNF268, ZNF415, ZNF431, ZNF45, ZNF512B, ZNF521, ZNF527, ZNF529, ZNF567, ZNF609, ZNF618, ZNF655, ZNF669, ZNF695, ZNF711, ZNF83, ZNF846, ZRANB1

Column: 18_2025_5887_MOESM2_ESM.xlsx-diana_microt_targets-target_symbol
Genes (624): AASS, ABAT, ABCB10, ABL2, ACOT11, ACTR6, ADD3, ADGRF1, ADNP2, AFF1, AFF4, AIDA, AIMP1, AK7, AKAP10, ALDH1L2, ALG6, ANGPTL5, ANKK1, ANKLE1, ANKRD18B, ANKRD34B, ANO3, ANXA1, APPBP2, AQP4, ARHGEF38, ARL13B, AS3MT, ASXL3, ATG3, ATP11C, ATP1B3, ATPAF1, ATRX, AVPR1A, B3GAT2, B3GLCT, BCAS1, BCKDHB, BCOR, BEND2, BICD1, BIRC3, BLTP3A, BOD1L1, BPIFB2, BRD10, BTAF1, BTG4, BTN3A1, C18orf63, C2orf66, C5orf63, CA12, CACNA2D1, CACYBP, CADM2, CALCR, CAND1, CAPRIN1, CASK, CASR, CBLL1, CCDC102B, CCDC152, CCDC38, CCDC50, CCL18, CCNC, CD200, CD38, CDC123, CDK16, CDKL4, CELSR1, CENPQ, CEP104, CEP135, CFAP54, CFAP68, CFDP1, CH25H, CHN1, CHORDC1, CHPT1, CILK1, CLDND1, CLEC2D, CLEC5A, CMTM1, CNTN3, CNTN6, COBLL1, COL1A2, COL4A3, COP1, COPS2, COX6C, COX7A2L, CSMD3, CSNK2A1, CSNK2A2, CSPP1, CTXN2, CUL2, CUL5, CYBC1, CYP2J2, DCAF16, DCAF8L1, DCTN3, DCTN4, DDHD2, DECR1, DENND1B, DENND6A, DEPDC1B, DEPP1, DHODH, DHRSX, DIPK2B, DIS3L, DLGAP1, DMTF1, DNAJC6, DOK6, DPF1, DPPA4, DPY30, DSG3, DYNAP, E2F5, EBPL, EEF1AKMT2, EFCAB14, EIF2AK1, EIF2AK2, EIF3A, EIF3F, EIF4E3, ELAPOR1, ELL2, EML1, ENTPD1, ENTPD5, ETF1, ETS1, ETV1, EVX2, EXPH5, F11, FAM120A, FAM227B, FAM78B, FAM9C, FBLN5, FBXL3, FBXO28, FBXO30, FBXW11, FBXW7, FDXACB1, FEM1C, FER, FGF10, FIRRM, FKBP10, FKBP9, FKTN, FLNB, FNDC3B, FOCAD, FOXA1, FOXN3, FREM1, FREM2, FSIP2, FSTL5, FTO, FUNDC2, FZD7, GAB1, GABRA4, GADD45A, GALNT15, GALNTL6, GANAB, GARIN6, GASK1B, GATAD1, GBP2, GBP5, GLRA3, GNAI1, GNG12, GNPDA2, GNPTAB, GPBP1, GPHN, GPNMB, GPR179, GPR75-ASB3, GPRASP3, GRAP2, GRB14, GRIA4, GSTM2, GTF2A1, GTF2A2, GTPBP10, GUCY1A2, GYPE, H2AJ, H2AZ1, H3-3A, HAPLN1, HAPSTR1, HBP1, HBS1L, HCN1, HDAC1, HECW1, HELB, HELZ, HIF3A, HLTF, HNRNPH2, HNRNPU, HOOK1, HOXA11, HOXD3, HSD11B1, HSPA5, IGF2BP1, IKBKG, IL33, IMPA1, INPP4B, IPO9, IREB2, ITGAD, JADE1, JAG1, KBTBD3, KBTBD6, KCND2, KCNMA1, KDSR, KHDC4, KIAA1549L, KIF13B, KIF1C, KIF23, KIF2A, KLF3, KLRK1, KMT2C, KNL1, KPNA1, KPNA4, KPNB1, KRABD5, KRAS, LDAH, LEPROTL1, LIFR, LRP11, LRP6, LRR1, LRRC8B, LRRTM2, LTBP2, LYPD1, MAGEB2, MAP2, MAP7D2, MAPK1, MAPRE2, MARCHF11, MARCKS, MBNL3, MCIDAS, MCM4, MCPH1, MCUB, MDFIC, MEGF10, MEIS2, MEX3B, MIPOL1, MIS12, MIS18BP1, MMAA, MOB1B, MON2, MORC3, MOSPD2, MPC2, MPPED2, MTDH, MTERF1, MTO1, MTRFR, MTX3, MUC15, MYF5, MYO5B, MYRIP, MZT1, N4BP2L1, NAA15, NAA30, NAMPT, NAV2, NBN, NDFIP2, NEGR1, NEK3, NET1, NEUROD4, NHSL2, NKTR, NPHP1, NR1D2, NRG4, NRXN1, NSD3, NT5E, NUDCD2, NUDT16, NUFIP2, NUP42, OCRL, ODAM, ODF2L, OSBPL6, OSER1, OSGEPL1, PABIR2, PACSIN1, PALLD, PALS1, PAQR5, PATE4, PAWR, PAX9, PCDH11X, PCDH17, PCMT1, PDE10A, PDE3A, PDE4D, PDHA1, PDHB, PDIA3, PDLIM5, PDS5A, PDS5B, PDXDC1, PELI2, PEX5L, PFN2, PGM2L1, PHF20L1, PHF3, PHF6, PI15, PI4K2B, PIGP, PIGW, PIK3R1, PKHD1, PLAC8, PLAG1, PM20D1, POF1B, POGLUT1, POLR1F, PON1, POU6F2, PPFIA1, PPM1A, PPM1L, PPP1R12A, PPP2CA, PPP3R1, PRKCQ, PRKD3, PRKX, PRP4K, PRPF40A, PRRX1, PTBP3, PTCH2, PTEN, PTP4A1, PTPN4, PTPRB, PTPRQ, PTTG1IP, PUM1, PURB, RAB30, RAB3IP, RAB5A, RAB8B, RABEPK, RABIF, RASEF, RBM46, RBPJ, REV3L, RFX3, RHOH, RIMOC1, RIMS1, RIOX2, RNF217, ROCK2, RORA, RORB, ROS1, RPL10, RPL3L, RPS6KA3, RTL8B, RUNX1T1, RUNX2, RXFP1, SAR1B, SCAMP5, SCN1A, SDHC, SEC11C, SEC63, SELENOP, SESN3, SESTD1, SETD1B, SGCD, SGTB, SH3BP4, SHANK2, SHPRH, SIGLEC10, SIX1, SKIL, SLAMF7, SLC22A15, SLC22A25, SLC25A40, SLC28A3, SLC30A7, SLC33A1, SLC35D3, SLC36A2, SLC7A14, SLITRK6, SMC1A, SMIM13, SMURF2, SNTB1, SNTB2, SNTG1, SOCS6, SOD2, SPAG9, SPATA17, SPOCK3, SPOPL, SQLE, SRD5A1, SRGAP1, SRP72, SRPK2, SRR, SRSF5, SS18L2, ST13, STAG2, STAMBP, STC1, STK24, STXBP4, STXBP5L, STYX, SULT2A1, SYPL1, TAB2, TAF13, TANC1, TBC1D15, TBC1D8B, TFAM, TGFB2, THAP9, THBD, THBS4, THEMIS2, TIMM17A, TIMM21, TMC8, TMEFF2, TMEM17, TMEM183A, TMEM212, TMEM248, TMEM260, TMEM35B, TRAF3IP2, TRAF6, TRIM24, TRIQK, TRPC1, TRPM3, TRUB1, TSPAN2, TTBK2, TTC13, TTC14, TTN, TTYH3, TUSC2, UBE2B, UBE2W, UBE3B, UBE4B, UBR3, UBTD2, UHMK1, USP3, USP6NL, USP8, UTP11, VCF2, VIL1, VPS41, WASHC4, WDR19, WDR89, WSB2, WWC2, WWTR1, XIAP, XPO7, XPR1, YKT6, ZBTB14, ZBTB32, ZBTB40, ZBTB49, ZCCHC14, ZDBF2, ZDHHC13, ZFP62, ZIC1, ZIK1, ZMAT3, ZMYM1, ZMYM4, ZNF10, ZNF106, ZNF112, ZNF180, ZNF208, ZNF226, ZNF227, ZNF233, ZNF234, ZNF235, ZNF267, ZNF268, ZNF273, ZNF28, ZNF280B, ZNF285, ZNF287, ZNF333, ZNF33A, ZNF33B, ZNF354C, ZNF415, ZNF420, ZNF431, ZNF433, ZNF445, ZNF45, ZNF468, ZNF493, ZNF512, ZNF512B, ZNF521, ZNF525, ZNF527, ZNF529, ZNF559, ZNF567, ZNF582, ZNF583, ZNF585A, ZNF585B, ZNF594, ZNF600, ZNF614, ZNF616, ZNF626, ZNF629, ZNF669, ZNF677, ZNF695, ZNF701, ZNF750, ZNF76, ZNF765, ZNF780B, ZNF792, ZNF813, ZNF83, ZNF84, ZNF846, ZNF879, ZNF92, ZXDC

Column: 18_2025_5887_MOESM2_ESM.xlsx-microcosm_targets-target_symbol
Genes (113): ABHD12, AKNAD1, ANXA1, APBB1IP, ARHGAP32, ATP5MG, ATP6V1E2, BPIFB2, BPIFB3, C17orf75, CCDC62, CD38, CDC123, CDH22, CFAP298, CHUK, CLTCL1, CYP2J2, DAZ1, DCTN3, DEF6, DHDDS, DHODH, DLX5, DPY30, ENPP3, FAM181A, FAM78B, FARP1, FBXO36, FGB, FOCAD, GABRB1, GBA2, GBP2, GLB1, GLT8D1, GOSR1, GRIN2A, H2BW1, H2BW2, HBD, HSD11B1, IL5RA, INO80C, KIAA1958, LAX1, MAP2, MAP9, MCCC2, MCMBP, MMEL1, MMP12, MPC2, MS4A8, MSI2, MSMO1, MUC16, MYL12A, NCOR1, NEDD8, NMI, NT5C1B, NUDT5, OLFM1, OPRPN, OSBPL6, OSGEP, OTULIN, PCDHB11, PDZD11, PENK, PHKB, PIAS2, PLCZ1, PPP1R12C, PPP4C, PRSS12, PTPRQ, RAB40A, RABL6, RFX6, RITA1, RNF180, ROMO1, RPGRIP1, RTRAF, RUNX2, SCGB1C1, SCGB2A2, SDHC, SEPTIN8, SIRT2, SLC13A3, SLC33A1, SNTG1, SSR2, TAF13, THAP11, TIGAR, TMEM236, TMEM38B, TNPO1, TSBP1, TXNDC2, TXNL1, UBQLN3, USP15, ZC3HC1, ZNF12, ZNF16, ZNF160, ZNF669

Column: 18_2025_5887_MOESM2_ESM.xlsx-miranda_targets-target_symbol
Genes (340): ABCC1, ABHD17C, ABRAXAS2, ADGRG2, ADNP2, AKAP6, ALDH1A1, ANK1, ANKRD18A, ANXA4, AOPEP, APPBP2, AQP11, AQP4, ARHGAP18, ARMCX4, ARSB, ASF1A, ATP1B3, ATXN7L1, B3GLCT, BCOR, BRWD3, BTLA, C17orf100, C18orf63, C5orf47, CACNA1D, CADPS, CALB1, CALCA, CALCR, CARF, CASR, CBLL1, CCAR1, CCDC152, CCDC88A, CCDC91, CCNDBP1, CD200, CD38, CDC123, CDH13, CDH8, CDKL4, CFAP61, CH25H, CHEK1, CHN1, CLEC5A, CNKSR2, CNTN6, COL1A2, COL6A5, COQ10B, CREB1, CRISP2, CTDSPL2, CTNNA1, CTXN2, CUL5, DCTN4, DECR1, DNAJC6, DNER, DPY30, DSG3, E2F5, EBPL, EGR2, EIF2AK1, EIF2AK4, EIF3J, EIF4E2, ELAPOR1, ELAVL2, ELL2, EN1, EPB41L3, EPHA5, EPHA7, ERBB3, ETF1, ETS1, ETV5, EXPH5, FAM78B, FBLN5, FBN2, FBXO28, FBXO48, FBXW11, FBXW7, FCF1, FERMT2, FLRT3, FLVCR2, FMNL2, FNDC3B, FOCAD, FOXA1, FSTL5, FUNDC2, FZD7, GABRG2, GADD45A, GALNTL5, GANAB, GAPVD1, GARRE1, GATAD1, GLA, GNG12, GPATCH2, GPATCH2L, GPBP1, GRIN3A, GSE1, GTF2A1L, GTF2A2, GTF3C2, H2AJ, H2AZ1, HAPLN1, HAPSTR1, HDAC8, HDGFL3, HEMGN, HEXB, HMGB2, HOXA11, HSD11B1, HSF2, IL1RAP, IL20RA, IL33, IMPG1, INO80C, IRAG2, ITPRID2, JAG1, KAT2B, KCND2, KCNK1, KCNK2, KCTD12, KCTD6, KHDC4, KIF23, KIF2A, KIZ, KLF4, KLF6, KPNB1, KRABD5, LDAH, LGALSL, LMO7, LONP2, LOXHD1, LRR1, LRRC7, LRRIQ3, LRRTM2, LTBP2, LYST, MACO1, MAMDC2, MAP2, MARCHF11, MARCKS, MATN3, MAU2, MEX3B, MEX3C, MICAL2, MMAA, MORC3, MS4A6A, MSI2, MUC16, MYNN, MYRIP, MZT1, NAA30, NAV2, NCOR1, NDFIP2, NDST2, NFATC1, NHLH2, NPTX1, NR1D2, NR2F2, NRG1, NTN4, NUBPL, NUDCD2, OSBPL6, PABIR2, PALLD, PBX3, PCDH18, PCDH9, PCMT1, PDZD11, PELI2, PEX5L, PGAP1, PHACTR1, PHF6, PI4K2B, PIAS2, PIGK, PITX1, PKD2L2, PLAC8, POGLUT1, POGZ, PPP1R11, PPP1R12A, PPP1R1C, PPP2CA, PRDX2, PRKCQ, PROS1, PRP4K, PRPF19, PRRX1, PSMA1, PSRC1, PTHLH, PUM1, RAB5A, RAP2A, RB1, RBFOX1, REV3L, RNF11, RNF180, RPE, RPL41, RTKN2, RUNX1T1, RUNX2, RYK, SANBR, SAP130, SAR1B, SCAMP5, SCN9A, SEC23IP, SEC24D, SETD1B, SETD5, SH2D2A, SKIDA1, SLAIN1, SLAMF7, SLC10A4, SLC20A2, SLC2A13, SLC35D3, SLC35G1, SLC4A1AP, SLITRK6, SMIM13, SNX10, SNX13, SNX16, SON, SPOCK3, SRPK1, SRPK2, SRPX, SRSF5, SSTR2, STAMBP, STARD13, STK26, STON1-GTF2A1L, SUFU, SUPT20H, SYPL1, SYT11, TAF13, TAF15, TAFA2, TAOK3, TBC1D15, TBC1D19, TCHH, TCP1, THBD, THBS4, THEMIS2, TINAG, TLE4, TMEM17, TMEM50B, TMLHE, TNR, TP63, TRMT11, TSBP1, TSPAN2, TTC13, TTC14, TTL, TUSC2, TWIST1, TXNL1, UBE2B, UBE4B, UBQLN3, UBR3, UBXN1, USP3, USP6NL, UTP11, UTRN, VWA3B, VWA8, WDR26, WDR44, WIPI1, WSB2, WWTR1, XCL1, XPO7, ZBTB14, ZCCHC2, ZEB1, ZIC1, ZNF226, ZNF318, ZNF512, ZNF750, ZW10

Column: 18_2025_5887_MOESM2_ESM.xlsx-mirdb_targets-target_symbol
Genes (62): ACYP2, ANGPTL5, ANKLE1, AVPR1A, CADPS, CALCA, CCDC152, CCNC, CD200, CENPQ, CNOT9, DAND5, DHH, DSG3, EIF2AK1, EXPH5, FREM1, FYRD1, GABRA4, GALNT15, GBP5, GNG12, GRID2, HBD, HDAC1, HSD11B1, KMT2A, LRP11, LRRIQ3, MTRF1, NAA30, NCOR1, NPHP1, NUDCD2, PABIR2, PDHA1, PHACTR1, PIGK, PKD2, PPFIA2, PPIL1, PPM1A, PRPF19, PRRX1, PSMF1, PTCH2, RAP2A, RUNX2, SETD5, SH3PXD2A, SPOPL, TMEM212, TMX1, TRAF3IP2, TRDN, TTC22, USP6NL, XPO7, YKT6, ZNF432, ZNF583, ZNF614

Column: 18_2025_5887_MOESM2_ESM.xlsx-mirtarbase_targets-target_symbol
Genes (68): ABCF2, CLDND1, DCTN4, DNTTIP2, E2F5, ELL2, ERP44, FAM20B, FEM1C, FOXA1, FYN, GNG12, GPBP1, H2BC12, HOOK1, HSPA5, IGFBP5, KCNJ6, MAPK1, MORC3, NARS1, OLA1, PEDS1, PEDS1-UBE2V1, PIGW, POLR3E, PPIL1, PPP2CA, PRLR, PTP4A1, RAB3IP, RNF11, ROCK1, RPL41, SESN3, SETD5, SOBP, SON, STAMBP, STRN, TET3, TMEM170A, TMEM248, TMEM263, TNFRSF21, TPGS2, TSPAN1, UBE2V1, UBE4B, USP6NL, WSB2, WWP1, XIAP, XRCC5, YKT6, ZC3HAV1L, ZDHHC22, ZNF117, ZNF121, ZNF195, ZNF208, ZNF268, ZNF415, ZNF512B, ZNF529, ZNF655, ZNF83, ZNF846

Column: 18_2025_5887_MOESM2_ESM.xlsx-pita_targets-target_symbol
Genes (496): ABCC12, ABHD13, ABHD2, ACKR3, ACLY, ACTR3, ACVR1B, ADAMTS6, ADCY1, ADGRL3, ADO, AFDN, AFF2, ALCAM, ANK2, ANKIB1, APPBP2, ARHGAP18, ARHGDIA, ARHGEF12, ARHGEF2, ARID2, ARID5B, ARIH2, ARK2C, ARNT, ATAD1, ATG5, ATP2B4, ATP8A1, ATRNL1, ATRX, B3GNT9, BAAT, BACE1, BCAT1, BCL2L1, BCL2L2, BCL6, BCOR, BEND3, BICRAL, BLTP3B, BOLL, BRWD1, BTAF1, BTBD7, BTBD9, BTRC, C17orf58, C1orf21, C2CD2, C2CD3, C5orf24, C6orf120, CACHD1, CACNA1D, CADM1, CADPS, CAMK1G, CAMTA1, CAND1, CAPRIN1, CBX1, CBX6, CCNL1, CDK16, CDK17, CDK5R2, CELF2, CELF6, CEP350, CGGBP1, CHD1, CHKB, CILK1, CMIP, CNIH1, CNIH4, CNOT2, CNTNAP1, CNTNAP5, COIL, COL1A2, COL4A1, CPEB2, CPEB4, CPLX1, CPLX2, CPPED1, CRAMP1, CREBL2, CREBRF, CSGALNACT2, CSMD1, CSNK1A1L, CSNK1G1, CSNK1G2, CSRNP1, CTNND2, CUL5, CYGB, DACH2, DAG1, DAZAP2, DCP2, DCUN1D1, DCUN1D4, DDX3X, DDX52, DGKH, DIDO1, DIXDC1, DNAJA2, DNAJB12, DNAJC6, DNM3, DOCK9, DOK6, DSEL, DTNA, DYRK2, E2F5, EBF1, EDA, EDEM3, EIF3J, EIF3M, ELAVL2, ELK3, ELL2, ELOA, ELOA2, ELOVL6, EMC2, ENC1, ENTPD1, EPHA7, ERBB4, ERC2, ESCO1, ESRRG, ETNK1, ETS1, EXOC5, EYA4, FAM169A, FAM177A1, FBN2, FBXL2, FBXW11, FBXW7, FCHO2, FEM1C, FLVCR2, FMR1, FNBP1L, FNDC3B, FOXF1, FOXN3, FOXO3, FOXP2, FRMPD4, FSTL5, FZD7, GABRB1, GADD45A, GANC, GARIN1B, GAS7, GJA3, GLRA2, GLS, GNG12, GOPC, GPAM, GPBP1, GPR158, GRIA4, HAPLN4, HCN1, HDGFL3, HECTD2, HECW2, HIC1, HIC2, HINT3, HNF1B, HNRNPH2, HOXC5, HS2ST1, ICA1L, IFT57, IGF2BP1, IGF2BP3, IGSF11, INA, INO80, IRAG1, JAKMIP2, JAKMIP3, KCNAB3, KCND2, KCNJ6, KCNK2, KCNMA1, KCNQ5, KCTD11, KDM4B, KDM7A, KHDC4, KIF3B, KLF12, KLF3, KLF7, KLHL24, KPNA3, KPNB1, LARP4, LATS2, LCA5, LIMD2, LIN54, LMTK2, LMX1A, LRATD1, LRIG1, LRP6, LSM14A, MAEA, MAP2, MAP2K4, MAP4K2, MAPRE2, MARCHF11, MARCKS, MBNL1, MBNL2, MCL1, MECP2, MED13, MED13L, MEX3C, MIER2, MMP16, MOB1B, MSI2, MTMR12, MTMR3, MTPN, MTUS1, MXI1, MYEF2, NCOA1, NECAB1, NECAP1, NEDD8, NEFM, NEUROD1, NF1, NFAT5, NIBAN1, NKX2-4, NPAS2, NPC1, NR2F2, NR3C2, NR4A3, NSD3, NTNG1, OLFM1, OSBP, OSBPL6, OSR1, OTUD7B, PACRG, PALLD, PALM2AKAP2, PALMD, PAPOLG, PAX6, PCDH17, PCDHAC1, PCMT1, PCMTD2, PCNX3, PCYT1B, PDE1B, PDIK1L, PDLIM5, PDP1, PDZD2, PEX5L, PHACTR1, PHF20L1, PHLDB2, PHOSPHO1, PHYHIPL, PIGH, PIGW, PIK3R2, PIP4K2B, PIP5K1B, PITPNM2, PITX1, PJA2, PLCB1, PLCXD3, PLPPR4, PLPPR5, PLXDC2, POU3F1, PPM1B, PPP1CB, PPP1R12A, PPP1R8, PPP1R9B, PPP2CA, PPP3CA, PPP4C, PRDM12, PRDM16, PRP4K, PRRX1, PSIP1, PSKH1, PTAR1, PTEN, PTER, PTHLH, PTMA, PTPN1, PTPRD, QKI, RAB39B, RAB5A, RALA, RALGPS2, RAP1GDS1, RAP2A, RAP2B, RAPGEFL1, RAVER2, RBFOX2, RBL2, RBM47, RBPJ, RCAN2, RFX4, RHEB, RHOBTB1, RIC8B, RICTOR, RLIM, RNF217, ROBO1, ROCK1, RPGRIP1, RPS6KA3, RPS6KB1, RSPO3, RTL9, RTN1, RTRAF, RUNX2, RYBP, SASH1, SATB1, SCAMP5, SCN2A, SCN2B, SEC14L1, SEC24A, SEC24D, SELENOI, SERTAD2, SH3BP4, SH3D19, SIGMAR1, SIKE1, SIPA1L2, SLC20A1, SLC20A2, SLC25A36, SLC2A12, SLC6A8, SLC71A1, SLCO4C1, SMAD5, SMG7, SMO, SNIP1, SOX2, SP1, SP3, SPARC, SPOPL, SRPK2, SRSF3, SS18, SSX2IP, ST8SIA2, STAT6, STC1, STK3, STK40, STX17, SYPL1, SYS1, TAB2, TAB3, TAF4, TBC1D15, TBL1XR1, TBR1, TENT5A, TEX261, TFAP2A, TFAP2B, TGIF1, TIA1, TIMM17A, TINF2, TJP1, TJP2, TMED2, TMEM117, TMEM182, TMEM184C, TMEM248, TMEM70, TMEM86A, TNFSF8, TNRC6A, TRA2B, TRAF4, TRIM2, TRMT1L, TTC14, TWF1, TWIST1, UBTD2, UNC13A, UNC13C, UNC79, URI1, USP3, USP42, USP45, UTRN, UXS1, VAMP2, VLDLR, VPS26A, VTI1A, WAC, WASF3, WASHC4, WNK3, WSB2, WSCD2, WTAP, XPO4, XPO7, XPOT, YAF2, YKT6, ZBTB10, ZBTB34, ZC3H12B, ZCCHC24, ZDHHC17, ZFAND5, ZFC3H1, ZFX, ZIC1, ZIC2, ZMYND11, ZNF182, ZNF217, ZNF326, ZNF362, ZNF493, ZNF512B, ZNF518A, ZNF521, ZNF609, ZNF618, ZNF654, ZNF655, ZNF711, ZNRF2, ZRANB1, ZSCAN29, ZWILCH, ZZZ3

Column: 18_2025_5887_MOESM2_ESM.xlsx-tarbase_targets-target_symbol
Genes (1728): AAAS, AAR2, AASDHPPT, AATF, ABAT, ABCB7, ABCC4, ABCF2, ABI3BP, ACADVL, ACAT1, ACIN1, ACLY, ACTN2, ACTN4, ACVR2A, ADA2, ADAM10, ADAMTS1, ADAMTS12, ADAR, ADAT1, ADCY2, ADD3, ADGRE5, ADGRF1, ADGRG2, ADGRL1, ADI1, ADIRF, ADNP, ADPRM, AFDN, AFF4, AFTPH, AGL, AGO2, AGO3, AGPAT1, AHCY, AHCYL1, AKAP1, AKAP12, AKAP6, AKAP8L, AKT3, ALAS1, ALDH5A1, ALDH9A1, ALKBH4, ALKBH5, ALKBH6, ALMS1, ALYREF, AMFR, AMOT, AMOTL2, AMPH, ANK3, ANKHD1, ANKHD1-EIF4EBP3, ANKRD11, ANKRD17, ANKRD45, ANKRD50, ANKRD52, ANKS1B, ANP32A, ANXA1, ANXA11, ANXA5, AP2B1, AP3B1, APAF1, APBA2, APBB3, APC, API5, APMAP, APOO, APP, ARF4, ARF6, ARFGEF1, ARGLU1, ARHGAP1, ARHGAP18, ARHGAP5, ARHGAP9, ARHGDIA, ARHGDIB, ARHGEF2, ARHGEF4, ARHGEF7, ARID1A, ARID1B, ARID2, ARID5B, ARL1, ARL13B, ARL6IP4, ARMCX5-GPRASP2, ARPC5, ART3, ASAH1, ASCC3, ASH1L, ASPH, ASXL1, ASXL2, ATF1, ATF2, ATF4, ATG12, ATIC, ATL2, ATMIN, ATN1, ATP10B, ATP13A3, ATP1A1, ATP2A2, ATP5PB, ATP6V0E1, ATP6V1B2, ATP8A1, ATR, ATXN1L, ATXN2L, AVL9, AXIN1, B3GAT2, B3GNT9, B4GALT5, BABAM2, BACE1, BAG3, BAX, BAZ1B, BAZ2A, BCAS3, BCCIP, BCKDK, BCL2L12, BCL9, BCL9L, BCORL1, BDP1, BEND3, BICD1, BICD2, BICRA, BICRAL, BIRC6, BLOC1S1, BLOC1S2, BLTP1, BMF, BMP4, BMP6, BOD1L1, BPGM, BRAP, BRD3, BRIX1, BRPF1, BSN, BTAF1, BTBD7, BTG1, BTRC, BYSL, BZW1, C11orf58, C1orf174, C1orf35, C3, CAB39, CABIN1, CACNA1A, CACNA1S, CACNG2, CAD, CALCOCO1, CALM2, CALR, CALU, CAMK2A, CAMK2G, CAMTA1, CAP1, CAPN1, CAPN15, CAPN2, CAPRIN1, CASP3, CASTOR2, CBFA2T2, CBLL1, CBX4, CBX5, CBX6, CCDC47, CCDC50, CCDC6, CCDC82, CCDC85B, CCDC88C, CCL24, CCN2, CCNB1, CCND1, CCNE2, CCNF, CCNK, CCNT1, CCSER2, CCT3, CCT4, CCT5, CD151, CD274, CD38, CD44, CD47, CD68, CDC123, CDC20, CDC37, CDC42BPA, CDC42EP3, CDC42SE1, CDCA2, CDH2, CDK16, CDK17, CDK6, CDR2L, CECR2, CELF4, CEND1, CENPB, CENPF, CENPN, CEP170B, CEP250, CEP350, CEP76, CEP95, CES2, CFL1, CHD2, CHD4, CHD7, CHD8, CHD9, CHL1, CHMP1A, CHMP2A, CHMP4B, CHORDC1, CHRM1, CIC, CKB, CLASP2, CLCC1, CLIC1, CLIP1, CLK1, CLK3, CLK4, CLOCK, CLSTN1, CLTC, CLUH, CLVS2, CMIP, CNBP, CNNM1, CNNM4, CNOT1, CNOT10, CNOT4, CNOT6L, CNOT7, CNST, CNTN1, COG8, COL4A1, COP1, COPA, COPS3, COPS6, COQ10B, COX6C, CPD, CPEB1, CPEB2, CPEB4, CPQ, CPSF6, CRCP, CREB1, CREBBP, CREBRF, CREBZF, CRIM1, CRK, CRKL, CRNKL1, CSDE1, CSE1L, CSNK1A1, CSNK1D, CSNK1G1, CSNK1G2, CSNK1G3, CSNK2A1, CSNK2B, CSRNP1, CTNNA1, CTNNAL1, CTNNB1, CTNND2, CTTNBP2, CUL1, CUL2, CUL3, CUX1, CWC25, CXXC5, CYFIP1, CYP2S1, CYRIB, DAG1, DAGLA, DARS1, DAZAP2, DCAF1, DCAF13, DCAF6, DCLK1, DCUN1D3, DCUN1D4, DDB1, DDIT4, DDOST, DDX17, DDX23, DDX24, DDX3X, DDX54, DDX60L, DECR1, DEF6, DENND4A, DENND4C, DENND5A, DEPDC1, DEPDC5, DESI2, DGCR8, DHODH, DHX30, DHX38, DICER1, DIPK2A, DISP1, DLAT, DLG1, DLG3, DLGAP1, DLGAP4, DMTF1, DMWD, DNAAF5, DNAH1, DNAJA1, DNAJC6, DNPEP, DNTTIP2, DOP1A, DORIP1, DPH6, DPP6, DPY19L1, DPY19L3, DRAP1, DSC2, DSC3, DSCAM, DSP, DST, DSTN, DSTYK, DUSP6, DVL3, DYNC1H1, DYNC1I2, DYNLT5, DZANK1, DZIP3, ECE1, EDC4, EDEM3, EDF1, EDN1, EDNRB, EEA1, EEF1A1, EEF1G, EEF2, EFEMP2, EFNB2, EFTUD2, EGLN1, EGR1, EHD1, EHD3, EIF3A, EIF3B, EIF3G, EIF3I, EIF3M, EIF4E2, EIF4EBP2, EIF4G1, EIF4G2, EIF5B, ELAPOR1, ELAVL1, ELF1, ELL2, ELOA, ELP1, EMP2, ENOX1, ENTPD4, ENTPD7, EP300, EPAS1, EPB41L4B, EPC2, EPDR1, EPG5, EPOP, EPS15, ERGIC2, ERI3, ERRFI1, ESCO1, ESCO2, ESRP2, ETFDH, ETS2, EXPH5, EXT2, F8, FADS2, FAIM2, FAM193A, FAM199X, FAM222B, FAM8A1, FAR1, FARSB, FASN, FASTKD1, FAT1, FAT4, FBN2, FBRSL1, FBXL15, FBXL3, FBXO34, FBXO46, FDX1, FDXR, FEM1A, FEM1B, FEM1C, FER, FERMT1, FIBP, FITM2, FIZ1, FKBP5, FLNA, FLNC, FLVCR1, FNDC3A, FNDC3B, FOSL2, FOXA1, FOXC1, FOXJ2, FOXJ3, FOXM1, FOXN3, FOXO1, FOXO3, FOXP4, FRAT2, FREM2, FRRS1L, FRS2, FRS3, FRY, FSTL1, FTO, FUBP1, FURIN, FXR1, FZD3, FZD5, FZD7, G3BP2, GABRA5, GABRB2, GALNT10, GALNT17, GALNT7, GAN, GANAB, GAPDH, GART, GAS7, GATB, GBA2, GBF1, GDE1, GHITM, GIT1, GJC1, GLCCI1, GLG1, GLI2, GLT8D1, GLUD1, GLUD2, GLYR1, GMFB, GNA11, GNAI3, GNAQ, GNE, GNG12, GNL1, GNPTAB, GOLGB1, GOLM1, GOLT1A, GOLT1B, GORAB, GPANK1, GPATCH2, GPD2, GPHN, GPR139, GPR155, GPR87, GPRASP3, GPRC5A, GREB1, GRIA1, GRIA3, GRIN1, GRIN2B, GRM3, GSE1, GSN, GTF2A1, GTF2A2, GTF2H1, GTF3C2, GTPBP1, GTPBP10, GTPBP4, H1-0, H2BC14, HAPSTR1, HCFC1, HCN1, HDAC2, HDAC4, HDAC5, HDGFL3, HEATR1, HECTD4, HECW2, HERC1, HERC3, HEXA, HEXIM1, HIC2, HID1, HIF1A, HIF1AN, HIP1, HIPK1, HIPK2, HIPK3, HIVEP2, HIVEP3, HJURP, HMCES, HMCN1, HMGB2, HMGCS1, HNF1B, HNRNPA2B1, HNRNPAB, HNRNPD, HNRNPH2, HNRNPH3, HNRNPL, HNRNPLL, HNRNPM, HNRNPU, HOXA10, HSF1, HSP90AA1, HSP90AB1, HSPA4L, HSPA5, HSPA8, HSPH1, HUWE1, HYDIN, IBTK, IDH2, IGBP1, IGF1R, IKZF5, IL4R, ILF3, ILK, IMPDH1, INO80, INO80D, INPP4B, INPP5B, INPP5F, INPPL1, INSR, INTS10, INTU, IP6K2, IPO4, IQGAP1, IRF2BP2, IRS1, ITCH, ITFG1, ITGA1, ITGA3, ITGB8, IVNS1ABP, JADE2, JAK2, JARID2, JMJD1C, JMJD6, JTB, JUNB, KANSL1, KANSL3, KAT6A, KAT7, KATNAL1, KCMF1, KCNA1, KCND3, KCNJ2, KCNMB4, KCTD6, KDELR3, KDM3B, KDM4A, KDM5B, KDM5C, KDM5D, KDM7A, KHDC4, KHNYN, KIAA0319, KIAA1549L, KIAA2013, KIDINS220, KIF2A, KIF3B, KLC2, KLF3, KLF6, KLHL11, KLHL12, KLHL21, KMT2A, KMT2C, KMT2D, KNL1, KNTC1, KPNB1, KRIT1, KRT18, KRT222, KRT8, KXD1, LAMA5, LARP1, LARP4, LARP4B, LAS1L, LCMT2, LCOR, LCT, LDAH, LDB1, LDHA, LDLRAD4, LEMD3, LGR5, LIFR, LIMA1, LIMCH1, LIN37, LIN7C, LINGO1, LMNA, LMNB1, LMNB2, LMO7, LMTK2, LNPEP, LPGAT1, LPP, LRIG1, LRIG2, LRP1, LRP1B, LRP3, LRP4, LRP6, LRPAP1, LRPPRC, LRRC3, LRRC47, LRRC8A, LRRTM2, LSG1, LSM11, LSM14A, LTA4H, LTAP1, LTBP3, LUC7L3, LYN, LYSMD4, LZTFL1, MACF1, MACO1, MACROH2A1, MAD2L1BP, MAEA, MAGI1, MAIP1, MAML1, MAN2B1, MAP1B, MAP2, MAP2K1, MAP2K4, MAP3K13, MAP3K20, MAP3K4, MAP4, MAP4K4, MAP4K5, MAP7D1, MAPK1IP1L, MAPK3, MAPK8IP3, MAPRE2, MAPT, MARCHF6, MARF1, MARS1, MAST1, MATR3, MB21D2, MBD6, MBNL1, MBNL2, MBTPS1, MCL1, MCM3, MCM6, MCM7, MCM8, MDH1, MDH2, MDM2, MDN1, ME2, MEA1, MED12, MED16, MED20, MED23, MED24, MED25, MED26, MED8, MEF2C, MEGF9, MET, METTL25B, MEX3C, MFAP1, MFHAS1, MGA, MGAT2, MGAT4B, MGME1, MICU1, MIEF1, MIER1, MINDY4, MISP, MITD1, MKI67, MKLN1, MLF1, MLF2, MLLT1, MLLT10, MLYCD, MNT, MOB1B, MON2, MOSPD2, MPHOSPH10, MPHOSPH6, MPLKIP, MROH1, MRPL51, MRPS15, MRPS18A, MRPS25, MRPS5, MRPS7, MRTFB, MSI2, MSL1, MSL2, MSL3, MSN, MT-ATP6, MT-ATP8, MT-CO1, MT-CO2, MT-CO3, MT-ND1, MT-ND2, MT-ND4, MT-ND5, MTARC1, MTDH, MTHFD2, MTMR3, MTPN, MTRR, MTX2, MYBPC3, MYC, MYCBP2, MYH9, MYLIP, MYO10, MYO18A, MYO1B, MYO1D, MYO5C, MYO9B, MYOF, MYT1, NAA25, NABP1, NACC2, NADSYN1, NANS, NAP1L1, NAPEPLD, NAV1, NAV2, NBN, NBR1, NCAM1, NCAPH, NCDN, NCKAP1, NCOA1, NCOA3, NCOR1, NDFIP2, NDUFA12, NDUFB9, NDUFS1, NDUFS4, NEDD1, NEDD8, NEDD9, NELFA, NEMP2, NET1, NEURL4, NEUROG2, NEXMIF, NF1, NF2, NFAT5, NFATC2IP, NFE2L1, NFIA, NFIB, NFU1, NFX1, NHS, NHSL1, NIF3L1, NIPBL, NIPSNAP1, NIPSNAP2, NISCH, NKD1, NKTR, NLGN2, NME4, NMT1, NOMO3, NONO, NOTCH2, NPAS2, NPAT, NPEPPS, NPNT, NPY5R, NR1D2, NRDC, NRF1, NRP1, NSA2, NSD1, NSUN5, NUCKS1, NUFIP2, NUP153, NUP188, NUP205, NUP58, NUP62, NUSAP1, NXF1, NXPH3, OASL, OAZ1, ODC1, ODF2, OGA, OGT, OLFM1, OLR1, OPA1, ORC1, OS9, OSBPL9, OSGIN2, OTOGL, OTUD3, OTUD7B, P3H1, PA2G4, PABPC4, PAIP2, PAK6, PALD1, PALM, PALM2AKAP2, PALM3, PALMD, PALS1, PANK3, PAQR4, PARD6B, PATL1, PAX8, PAXBP1, PCDH7, PCDH9, PCED1A, PCLO, PCNX1, PCTP, PDCL3, PDE3A, PDE4B, PDE7A, PDHB, PDIA4, PDLIM5, PDS5A, PDS5B, PDZD8, PDZRN3, PEF1, PEG10, PEG3, PELI1, PEPD, PEX5L, PFAS, PFDN2, PFKFB2, PFN1, PGM2L1, PGM3, PGRMC1, PGRMC2, PHAF1, PHF2, PHF20, PHF21A, PHF23, PHF8, PHGDH, PHLDB1, PHLPP2, PHRF1, PI15, PI4KA, PI4KB, PIAS1, PIAS2, PIEZO1, PIK3C2B, PIK3C2G, PIK3C3, PIK3CA, PIK3R1, PIKFYVE, PIP4P2, PITHD1, PITPNA, PITPNM2, PKM, PKP4, PLA2R1, PLCB1, PLCL1, PLCL2, PLCXD2, PLD2, PLD3, PLEC, PLEKHH1, PLPPR4, PLSCR1, PLXNB2, PMEPA1, PMP2, PNPLA2, PNPT1, POC1B-GALNT4, PODXL, POLR1A, POLR1F, POLR2B, POLR2C, POLR3A, POLR3C, POP1, POP5, PPAN, PPIL2, PPM1A, PPM1D, PPM1E, PPM1H, PPP1CC, PPP1R12A, PPP1R16A, PPP1R8, PPP1R9B, PPP2CA, PPP2R5D, PPP3CB, PPP3R1, PPP4C, PPP4R2, PPP4R3A, PRCC, PRDM4, PRDX3, PRELID3B, PREP, PREPL, PREX1, PRKAA1, PRKAB2, PRKACB, PRKAG1, PRKAR1B, PRKAR2A, PRKCD, PRKDC, PRKG2, PRMT2, PRMT9, PRP4K, PRPF19, PRPF38A, PRPF38B, PRPF39, PRPF6, PRPF8, PRRC1, PRRC2A, PRRC2C, PRSS3, PSAT1, PSEN1, PSIP1, PSMA1, PSMA2, PSMA7, PSMC3, PSMC4, PSMD1, PSMD12, PSMD6, PSMD9, PSME4, PSTPIP2, PTAR1, PTBP1, PTK2B, PTP4A1, PTPN1, PTPRF, PTPRJ, PTTG1IP, PUM1, PURA, PYGL, PYURF, QARS1, QKI, QRSL1, QSER1, RAB11FIP1, RAB11FIP4, RAB14, RAB23, RAB2A, RAB31, RAB3GAP1, RAB4B, RAB5A, RAB5C, RAB8B, RABGAP1L, RACGAP1, RAD21, RAD23A, RAD54L2, RALGAPA1, RALGAPB, RALYL, RANBP10, RANBP17, RANBP2, RAPGEF1, RAPGEF2, RB1CC1, RBBP6, RBBP7, RBCK1, RBM10, RBM12, RBM23, RBM26, RBM27, RBMS2, RBMXL1, RC3H1, RC3H2, RCC2, RCN2, RCOR2, REEP3, RELA, RELN, REPIN1, REPS1, RER1, RERE, RETREG3, RFC1, RFC4, RFWD3, RFX3, RGS6, RHBDL3, RHOBTB3, RHOH, RIMS2, RING1, RLF, RLIM, RNF10, RNF103, RNF11, RNF111, RNF13, RNF213, RNF41, ROCK1, ROCK2, ROGDI, RORA, RPF2, RPL13, RPL13A, RPL18, RPL23, RPL28, RPL32, RPL8, RPRD2, RPS11, RPS14, RPS20, RPS23, RPS6KA2, RPS6KB1, RPS6KB2, RRAS2, RRP1B, RSF1, RTKN, RTL6, RTN4, RTN4RL2, RUNX1T1, RUSC2, RUVBL1, RXRA, RYR2, S100PBP, SACK1H, SACS, SAMD4A, SAMD8, SATB1, SAV1, SBF1, SBNO1, SC5D, SCAF1, SCAF11, SCAF4, SCAMP5, SCAP, SCN1A, SCN2A, SCRIB, SDHB, SEC23B, SEC24B, SEC24C, SEC24D, SEC31A, SEH1L, SEL1L, SELENOK, SEMA6B, SEPTIN10, SERPINB1, SERPINE2, SETD1A, SETD2, SETD7, SETDB1, SF1, SF3B1, SF3B2, SF3B3, SF3B4, SFPQ, SGIP1, SGK1, SGPP1, SGPP2, SGSM2, SGTA, SH3BP4, SH3PXD2A, SH3RF3, SHC1, SHLD3, SHTN1, SIAH2, SIK1, SIX3, SLAIN2, SLC12A2, SLC17A5, SLC1A4, SLC1A5, SLC23A2, SLC24A2, SLC24A4, SLC25A23, SLC25A24, SLC25A25, SLC25A28, SLC25A33, SLC2A13, SLC30A1, SLC30A7, SLC38A1, SLC38A10, SLC39A10, SLC39A3, SLC39A7, SLC41A1, SLC52A2, SLC68A1, SLC75A1, SLC7A14, SLC7A5, SLC9A8, SLC9A9, SLIRP, SLIT2, SLITRK2, SMAD4, SMAD5, SMARCA5, SMARCB1, SMARCC2, SMARCD1, SMARCD2, SMC1A, SMC2, SMC3, SMC6, SMCHD1, SMG6, SMG7, SMURF2, SNIP1, SNRNP200, SNRPB, SNRPB2, SNTA1, SNTB1, SNU13, SNX13, SNX16, SOCS5, SON, SOS2, SP1, SPATA20, SPEN, SPIN1, SPIRE1, SPIRE2, SPOCD1, SPOPL, SPRING1, SPTY2D1, SRCAP, SREBF1, SREBF2, SRGAP1, SRM, SRP14, SRPK1, SRPK2, SRR, SRRM1, SRRM2, SRSF1, SRSF5, SRSF7, SS18, SSBP1, SSH2, SSRP1, SSX2IP, ST14, STAM, STAM2, STARD10, STARD4, STAT3, STAT5B, STIP1, STK35, STK38, STK38L, STK40, STOML2, STON2, STX16, STYXL1, SUPT16H, SUPT6H, SYBU, SYMPK, SYNCRIP, SYNJ1, SYT12, SZRD1, TACC2, TAF1, TAF1D, TAF3, TAF4, TANC1, TANC2, TAOK1, TAOK2, TASOR2, TBK1, TBKBP1, TBL1XR1, TBR1, TCEAL7, TCF12, TCF7L2, TCP11L1, TENM1, TES, TET1, TET2, TET3, TFAM, TFDP2, TGIF1, THADA, THBS1, THEMIS2, THOC3, THRAP3, THRB, THUMPD3, THY1, TIAL1, TIMM22, TIMM50, TIMP2, TIPRL, TJP1, TKT, TLN1, TLNRD1, TM9SF1, TM9SF3, TM9SF4, TMBIM6, TMED10, TMED2, TMED5, TMEM106B, TMEM109, TMEM177, TMEM184B, TMEM184C, TMEM185B, TMEM205, TMEM240, TMEM245, TMEM248, TMEM259, TMEM39A, TMEM41A, TMEM87A, TMEM94, TMSB4X, TMX2, TNFAIP3, TNFRSF10B, TNFRSF10D, TNIK, TNK2, TNPO1, TNPO2, TNPO3, TNRC18, TNRC6A, TNRC6B, TNRC6C, TOM1L1, TOMM34, TOP1, TP53BP1, TP53BP2, TP53I11, TP53INP1, TPD52L1, TPI1, TPM4, TPR, TPX2, TRA2B, TRAF6, TRAIP, TRAK1, TRAPPC2, TRAPPC8, TRERF1, TRIM28, TRIM33, TRIM36, TRIM45, TRIM8, TRIO, TRIP11, TRIP12, TRMT1, TRMT112, TRMT44, TRPM7, TRRAP, TRUB2, TSC22D1, TSEN54, TSPAN13, TSPAN14, TSPAN5, TSR2, TTC17, TTF2, TTI1, TTLL7, TTYH2, TUBA1A, TUBB, TUBB2A, TUBB4B, TXNDC5, TXNIP, TXNL1, UBA1, UBAC2, UBALD2, UBAP1, UBE2H, UBE2I, UBE2K, UBE2V2, UBE2Z, UBE4A, UBN2, UBQLN1, UBQLN2, UBR3, UBR4, UCHL5, UFSP2, UNC119B, UNC13A, UNC80, UNG, UPF1, UPF2, UQCRB, USF3, USP1, USP15, USP24, USP31, USP33, USP34, USP37, USP45, USP6NL, USP9X, USPL1, UTP20, UXT, VAC14, VASH2, VCL, VDR, VIRMA, VPS11, VPS13A, VPS13B, VPS26A, VPS26B, VPS33A, VPS35, VPS37A, VPS37B, WASF3, WASHC5, WBP11, WDFY3, WDHD1, WDR18, WDR20, WDR26, WDR31, WDR33, WDR36, WDR44, WDR46, WDR82, WIPI1, WWC2, WWP1, XPC, XPNPEP1, XPNPEP3, XPO1, XPO6, XPO7, XPR1, XRN2, YAP1, YARS2, YBX1, YLPM1, YME1L1, YOD1, YTHDC1, YTHDF3, YWHAE, YWHAZ, ZBTB10, ZBTB2, ZBTB20, ZBTB21, ZBTB34, ZBTB37, ZBTB38, ZBTB40, ZBTB43, ZBTB44, ZC3H18, ZC3H7B, ZC3HAV1, ZCCHC14, ZCCHC17, ZDHHC17, ZDHHC3, ZFAND2B, ZFAND5, ZFHX3, ZFP1, ZFP36L1, ZFP36L2, ZFP91, ZFYVE9, ZKSCAN3, ZMYND11, ZMYND8, ZNF106, ZNF107, ZNF142, ZNF143, ZNF148, ZNF195, ZNF200, ZNF217, ZNF226, ZNF227, ZNF234, ZNF235, ZNF24, ZNF264, ZNF268, ZNF281, ZNF292, ZNF365, ZNF367, ZNF37A, ZNF383, ZNF407, ZNF426, ZNF431, ZNF45, ZNF451, ZNF507, ZNF521, ZNF527, ZNF532, ZNF562, ZNF567, ZNF572, ZNF574, ZNF606, ZNF609, ZNF618, ZNF644, ZNF646, ZNF664, ZNF669, ZNF680, ZNF687, ZNF695, ZNF708, ZNF711, ZNF766, ZNF770, ZNF780A, ZNF791, ZNF827, ZRANB1, ZSCAN12, ZSWIM6, ZWINT, ZYG11B, ZZEF1
